Paper: PMC8833348
Gene lists read by software from the paper's tables and supplementary files (Rummagene). Names were converted to human gene symbols, whatever the organism studied; row order is not kept.

Column: cancers-14-00525.nxml--Unnamed_12
Caption: and resulting organoids, as well as assays performed on the organoids, are summarized in **Table 1**  In most cases, the tissue that was processed for organoid culture was obtained from the tumor region, and the diagnosis was pancreatic ductal adenocarcinoma. Variant allele frequencies for KRAS, TP53 and other oncogenes were obtained using next-generation sequencing of DNA extracted from the primary surgical tissue and/or the established organoids (FIMM Technology Center and HUSlab, under process). Organoid passage numbers at the time of the drug sensitivity assay are shown. Some organoids were profiled only for viability responses using Celltiter Glo (CTG), while others were also assessed for cell death (Celltox Green, CTX)p2p1p5p3p6p11p16p7p9p8p12
Genes (5): EXOSC10 EXOSC2 EXOSC6 EXOSC8 EXOSC9
